Source: Rummagene, which extracts columns of genes from supplementary tables. Genes are given as human symbols even where the study used another organism, and not in the table's order.

Genes (322): RASD1, AARD, HPCAL4, CDH19, PTGS2, CCNA1, FAM181B, ADAMDEC1, EGR1, SERPINE1, LAMA1, MUCL3, ANOS1, KRT36, KCNK3, SLAMF9, IL17F, HOXC8, SPRR2D, IRX6, ANKRD37, SNX32, KRT7, CYP4F22, NDRG1, KRT24, TMEM86A, PLA2G4D, C15orf62, NOS1AP, XKR4, CCL17, EPB41L3, EFNA1, EIF3CL, CT83, CLMB, HLA-DQA1, ELAVL2, COL1A1, AMOTL2, CREG2, CCDC85B, NRG1, FCAMR, NECAB1, PCK1, MYO3B, NPY1R, SCGB1C1, BCHE, NHLH2, CDKN1A, HCN2, PCDHGA4, TREML1, VSIG10L, PLCZ1, BTG2, NR3C2, ZNF726, SYN2, IMPG1, OVCH2, CIMIP2A, SLC6A15, KCTD11, HOMER1, HTR3B, CLDN17, WDR91, B3GALT5, ARHGAP44, PI3, VWA5B1, FREM2, NDRG2, KLK12, STAP1, SPINK7, UCN2, ZNF695, VIPR2, SLC5A1, SPTSSB, CELF5, ANXA9, IFNE, PCDHGB1, HBEGF, EGR3, IL36RN, ST3GAL4, HPSE2, SPON2, IP6K3, GPAT3, USP2, ACER1, CD180, TMEM108, CLIC2, CFAP96, RND1, CFI, DYNLT4, ATF3, WEE1, TFCP2L1, TPPP3, GRIN2A, BRINP3, SLITRK3, C1orf74, HOXC10, ANKRD29, COXFA4L3, CEACAM5, MUC1, MAOB, CYP1A1, MTUS2, GPR15LG, NREP, JUN, KRT35, LY86, BNC1, OVCH1, CHAC1, LIPN, COL19A1, LCN2, FGF12, DDC, HMGA2, NT5C1A, PCP4, GRM4, ADAM23, DHRS9, DGAT2, AJAP1, TP53INP2, DNAH8, DUSP1, MMP7, TTC9, WNT11, HBB, HLA-DQB1, IL31RA, MRLN, IL40, PCDHB2, CD1D, PLIN4, CR2, P2RX5, TMEM95, FLRT3, MAPK4, EVA1A, ADGRL3, LYPD2, NAV1, ATP13A5, CD22, SULT1E1, MYC, NETO2, SIK1, SOCS3, PFKFB3, MFAP2, F3, ERF, SPAG1, EXOC3L4, CXCL14, CCL20, PCDH11X, PTHLH, KCNB1, IL36A, KRT80, BTBD19, LAMA3, DST, NR4A2, TECTB, CES1, CYP26B1, C3orf52, SLC18A3, VGLL1, NEXMIF, PKNOX2, CLEC10A, SLAIN1, CLDN14, SLITRK5, B3GNT3, TNS4, GABRB2, PF4, LYNX1, AGTR1, DPF1, TUBB3, SLC8A3, GFRA3, CD38, PCDHA13, RIMS3, CSRP2, ABCG8, CAPN13, SLC2A1, ADH1A, SPRR2A, MYOC, ADGRF1, FOXD4L4, DYRK3, GCGR, CCNJL, ADAM28, CEACAM1, PIK3C2G, IGFL2, SLC25A25, PHLDB2, ZNF667, ERRFI1, LIPH, ASPRV1, IGF2BP2, ATP6V1C2, MARCO, TNFRSF13C, NTF4, BMP2, FOSB, KCNK13, HAS1, LIPK, TLR10, NCEH1, LAMB3, GAPT, PLAAT2, LIMA1, ESM1, SERPINE2, RUNX1, COL7A1, CDC42EP4, BICDL1, MYOZ1, AP4B1, KLHDC8A, MYBPHL, CADM2, FCER2, FCGBP, RSPO2, TGIF1, RASGEF1C, WIF1, VAV1, FOS, PLPP4, RAB3B, TGM3, ALOX12B, CYP1B1, EYA1, ESRRG, DIO3, SLURP1, FAM222A, PMFBP1, LMAN1L, SPATA46, COL4A3, EGR4, MATK, ACVR1C, FOSL1, SH3BGRL2, IGLON5, IL36B, CAMK1G, VMP1, NGF, DDIT4, GCNT3, EDN2, TBXA2R, MUC4, SH3GL2, S100P, PPBP, HK2, POU3F1, RNF152, EPPK1, FAM3D, ITGB6, HTR7, SORBS1, PARD6B, ODC1, GNE, ETS2, FUT6, NCOA7, PALMD, VEGFA, WNT7A, UNC93A
Column: Table_3.XLS-differentially_expressed_mRNA-gene_name
Caption: genes is shown in Figure 1. All DE mRNAs and lncRNAs are shown in **Supplementary Table 3**  DE mRNAs, lncRNAs and proteins  Click here for additional data file

Genes (240): GPX1, CDS1, ESRP1, ATP6AP2, WAPL, P4HA1, CKAP4, LAMTOR3, HRNR, SMARCC2, MSR1, CCAR1, LTN1, NDUFA12, NAT10, ALG10, ATP5MF-PTCD1, NDUFB4, SPTAN1, GNAO1, GSTM2, PPM1F, IRGQ, PYGM, PTGIS, PHYHD1, PLAC9, LACTB, NUMA1, TCF4, PRPF38B, ENAH, PCTP, IFI30, SCARB2, HSD17B10, TLE5, MAMDC2, PSPH, AMPD2, EIF4E2, ESD, AQP3, GATM, MAP3K20, CYP4X1, AHCY, KDELR1, ADAM17, ACTR1B, SMIM7, SOD3, BCLAF1, IPO4, PFAS, NOP58, SCRN1, ENO2, PIP4P1, SP100, SSNA1, RPL29, IPO13, MFAP2, MINDY3, UNC93B1, TCEAL3, MMS19, KANK2, GAA, ACIN1, ARMC6, FKBP1A, DNAJC7, TSLIG3A, CYP51A1, PCK2, SCD, CLCA4, FGB, MAP1B, TCN1, WDFY1, GOT1, RAMAC, PXN, PLS1, SCOC, SFXN1, ADH1B, PFKM, COX7C, ALDH1L2, HTATIP2, COX20, ACTR10, RBM8A, ALDH1A1, DOCK9, HTATSF1, MFAP5, GLB1, SETD7, CSTF3, MRPL17, COL1A2, GALK1, FAP, NUP155, OCIAD2, SH3TC1, SGCD, NUP62, FGA, FCGR1A, TRIM22, RPA2, HINT2, ME1, SNCG, NPC1, EPHA2, COL1A1, CISD1, LEMD3, GFPT1, ATP1A1, IKZF1, SRRM1, ABCB9, AP1G2, RNPS1, RFTN1, SART3, ENPEP, RDH12, ITGA4, CRYAB, NT5E, ERBB2, ARHGAP25, ISYNA1, CHERP, SMAP2, AFDN, OLFML1, PPP1R14A, PNKP, MAPRE3, GALNT3, DICER1, HMGN4, CPA3, CRB3, PODXL, COL7A1, TRAPPC5, CAST, MRE11, EPRS1, RECK, AEBP1, ADH5, FCGBP, LRSAM1, PUM1, TMED1, EARS2, SLC12A9, MAOB, WASHC2C, PRRC1, FDX1, ATG5, EIF3A, ILF2, FGG, TNRC6B, PTPRA, STIM1, STK25, DNASE2, DESI1, PCBD1, LAMTOR1, PPP2R1B, NUBP1, WDR18, CTBS, MTARC2, DTYMK, TBC1D2B, PEA15, TIGAR, CARS2, UTRN, NFYB, DTNBP1, AP1S1, ZPR1, FADD, UBE3C, GNG7, POLR2C, BAD, COG1, ELP6, LPXN, HDGF, FN1, FASN, ASPG, SLC20A2, CRYL1, SELENOS, CRYZL1, ABCF3, MAD1L1, HMGCS1, MINK1, UGDH, TPP2, FH, ZC3HAV1, COX7A2, TRMT10C, TPR, GORASP2, ARL6IP4, THRAP3, SLAIN2, IPO7, OCIAD1, S100B, AP3S1, SDR16C5, USP24, UQCRQ, UQCC2, NLRX1
Column: Table_3.XLS-differential_protein-Ensembl_ID
Caption: genes is shown in Figure 1. All DE mRNAs and lncRNAs are shown in **Supplementary Table 3**  DE mRNAs, lncRNAs and proteins  Click here for additional data file

Genes (255): SART3, FDX1, PRKAR2B, AMPD2, SMARCC2, S100B, PTPRA, LAMTOR3, NUP155, TNRC6B, THRAP3, DTNBP1, ADH5, ACACA, PCK2, USP24, SMIM7, ATP6AP2, HDGF, IPO13, NOP58, CHERP, ARL6IP4, FN1, TAPBP, HTATIP2, FGB, ERBB2, MIA2, ACTR1B, ALG10, FCGBP, PPM1F, DNAJC7, ITGA4, SCRN1, HMGCS1, PNKP, ATG5, EARS2, PFAS, OCIAD2, ABCB9, SGCD, SNCG, IFI30, WASHC2C, SP100, TNXB, GSDMD, RPA2, MINDY3, CEP170, ATP1A1, GPX1, ENAH, LRSAM1, ESRP1, NT5E, GFPT1, TRMT10C, WDFY1, TSLIG3A, GLB1, EIF4E2, ILF2, CCAR1, AHCY, FKBP1A, KANK2, SCARB2, RECK, FH, PRRC1, MAP1B, NUMA1, TMED1, FGG, SH3TC1, PODXL, UTRN, SLC20A2, DNASE2, WDR18, HLA-C, NAT10, MINK1, BAD, ALDH1L2, SSNA1, MAP3K20, COX7C, ENO2, PXN, HSD17B10, NUP62, EIF3A, ADH1B, GALK1, CTBS, ISYNA1, HINT2, CAST, RNPS1, ACIN1, DDAH2, COL1A2, MAD1L1, TIGAR, AP1S1, TPP2, SDR16C5, MMS19, TCEAL3, SPTAN1, CYP4X1, RBM8A, TRIM22, DTYMK, POLR2C, CDS1, MAPRE3, ESD, PCTP, DICER1, IPO4, ARHGAP25, MAMDC2, UQCC2, GOT1, SCRIB, EPRS1, HTATSF1, RAMAC, PSPH, SRRM1, EPHA2, PLAC9, CKAP4, MFAP2, NLRX1, MAOB, COL1A1, SFXN1, NDUFA12, GBA1, ENPEP, TBC1D2B, STIM1, CLCA4, HLA-B, ALDH1A1, COL7A1, UNC93B1, PTGIS, HLA-A, BCLAF1, ZC3HAV1, CRB3, AP1G2, ADAM17, AFDN, P4HA1, MSR1, SELENOS, GORASP2, FCGR1A, ME1, MTARC2, GATM, CRYL1, RFTN1, WAPL, PPP1R14A, CRYAB, CRYZL1, LEMD3, FADD, FASN, PYGM, KDELR1, PRPF38B, NPC1, GNAO1, IPO7, COG1, COX7A2, STK25, CARS2, IRGQ, AP3S1, ASPG, GALNT3, TCF4, DOCK9, ZPR1, HRNR, MRPL17, CPA3, IKZF1, RPL29, SCD, OCIAD1, UBE3C, CISD1, NUBP1, ELP6, B2M, CYP51A1, AEBP1, PEA15, LAMTOR1, FAP, ARMC6, AQP3, PCBD1, FGA, PFKM, COX20, NFYB, TRAPPC5, SOD3, MRE11, PIP4P1, SLAIN2, SCOC, GSTM2, TPR, ATP5MF-PTCD1, SLC12A9, TCN1, PPP2R1B, LPXN, LTN1, RDH12, LACTB, PHYHD1, SETD7, HMGN4, DESI1, MFAP5, UQCRQ, GAA, CSTF3, NDUFB4, SMAP2, OLFML1, ABCF3, PLS1, ACTR10, PUM1, SCO2, UGDH, TLE5, GNG7
Column: Table_3.XLS-differential_protein-symbol
Caption: genes is shown in Figure 1. All DE mRNAs and lncRNAs are shown in **Supplementary Table 3**  DE mRNAs, lncRNAs and proteins  Click here for additional data file

Genes (15): NR4A2, ATF3, NGF, EGR1, JUN, SERPINE1, VEGFA, AGTR1, CDKN1A, DUSP1, BMP2, MYC, PTGS2, DNAH8, FOS
Column: fgene-11-563954.nxml--Gene
Caption: 15 node genes with higher scores in the three topological properties are shown in **Table 1**  Genes with higher degrees in the PPI network (top 15)VEGFAFOSJUNMYCPTGS2NGFSERPINE1MMP7DNAH8EGR1BMP2ATF3DUSP1PI3HBEGF

Genes (15): FOS, JUN, MMP7, PTGS2, NGF, SLC2A1, MUC1, GRIN2A, ALOX12B, BMP2, AGTR1, DNAH8, MYC, VEGFA, GABRB2
Column: fgene-11-563954.nxml--Gene_1

Genes (15): DNAH8, PI3, MYC, JUN, DUSP1, BMP2, VEGFA, NGF, PTGS2, SERPINE1, FOS, ATF3, EGR1, HBEGF, MMP7
Column: fgene-11-563954.nxml--Gene_2

Paper: PMC7773907
